Paper: PMC7090224
Source: Rummagene, which extracts columns of genes from supplementary tables. Genes are given as human symbols even where the study used another organism, and not in the table's order.

Column: fncel-14-00053.nxml--Gene
Caption: (Rho) GTPase families such as RhoA, Rac1, Cdc42 and ARGAP1, and ARGAP35 were identified (**Table 3**)  Proteins in the Dispersed cluster that were involved in signaling by the Rho GTPases pathway (Reactome, R-HSA194315; P = 4.68 × 10−9)CDC42CYFIP2CYFIP1A2MAKAP13ARHGAP1ARHGAP35BAIAP2BCRCENPECTNNA1DLG4HIST1H2BLMAPRE1NCKAP1NCKIPSDPFN2PPP1CBPPP2R1ARAC1RHOARHOBRHOT1SFNSRGAP3YWHAH
Genes (26): YWHAH RAC1 MAPRE1 A2M CYFIP1 PFN2 SRGAP3 ARHGAP35 NCKAP1 AKAP13 H2BC13 CENPE CTNNA1 CDC42 BCR SFN CYFIP2 RHOT1 RHOA BAIAP2 PPP1CB PPP2R1A DLG4 ARHGAP1 NCKIPSD RHOB
